Paper: PMC11763598
Source: Rummagene, which extracts columns of genes from supplementary tables. Genes are given as human symbols even where the study used another organism, and not in the table's order.

Column: cells-14-00139.nxml-Table_2-Component
Genes (8): CEMIP2, STAB2, HAS3, SPAM1, CD44, HAS1, HAS2, CEMIP
